Gene lists read by software from the paper's tables and supplementary files (Rummagene). Names were converted to human gene symbols, whatever the organism studied; row order is not kept.

Genes (8): RNF43 CDKN2A TGFBR2 ARID1A SMAD4 TP53 GNAS KRAS
Column: 41598_2022_9698_MOESM1_ESM.docx-0-Gene
Caption: using advanced sequencing error correction (Fig. 1a). We first designed Y-shaped adapters (Supplementary Fig. **S1**)  Supplementary Information 1

Genes (6): CDKN2A TP53 SMAD4 KRAS ARID1A RNF43
Column: 41598_2022_9698_MOESM1_ESM.docx-3-Gene
Caption: using advanced sequencing error correction (Fig. 1a). We first designed Y-shaped adapters (Supplementary Fig. **S1**)  Supplementary Information 1

Paper: PMC8986848
